Gene lists read by software from the paper's tables and supplementary files (Rummagene). Names were converted to human gene symbols, whatever the organism studied; row order is not kept.

Genes (5): PITX2, ITGA6, CACNA1S, CDON, MAST4
Column: 784_2023_Article_5415.nxml--Gene; 784_2023_5415_MOESM2_ESM.xlsx-Supplement_Table_3-Unnamed_8
Caption: dominant inheritance patterns, while those non-inherited families exhibited autosomal recessive inheritance (Table 1 and **2**)  A record of filtered variants. Gene, gene name; ID, variant id in SNP; CHR, chromosome; POS, base pair position; REF, reference allele; ALT, alternative alleleMAST4ITGA6PITX2CACNA1SCDON

Paper: PMC10756872
